Paper: PMC3533750
Gene lists read by software from the paper's tables and supplementary files (Rummagene). Names were converted to human gene symbols, whatever the organism studied; row order is not kept.

Column: 2043-9113-2-21.pdf-5-Gene_name
Genes (41): CNN2 ACSL3 ARFGAP3 WASHC3 INTS14 GTF3C1 FERMT3 TTC3 TMEM87A HSPA8 U2SURP TTC19 EIF2AK4 ATXN10 TOM1L1 NET1 CTBP2 ITGA3 TARP ECPAS RPL7L1 SF3B1 CBS BCLAF1 KLK3 LYNX1 CANT1 TAOK3 TSPAN1 PPP3CA SON SLTM HADHA CHEK1 CCDC14 DDX5 KLHL29 SH3RF1 HSP90B1 CNDP1 MARCHF6

Column: 2043-9113-2-21.pdf-6-SIN3A
Genes (10): AIFM2 MAP3K12 ATP2A2 PINK1 RAB25 MROH1 ALS2CL LAMA5 RUVBL2 DPM2

Column: 2043-9113-2-21.nxml--Genes
Caption: Figure **4**  Splice events up-and down-regulated in a tumor specific fashion with a p-value of < 0.0001TARPSH3RF1PPP3CAMARCH6ARFGAP3TAOK3EIF2AK4TMEM87ATOM1L1FERMT3RPL7L1TTC3ACSL3SF3B1KLK3CTBP2SR140GTF3C1CHEK1C15orf44CCDC14KIAA0368COPZ1,MIR148BECH1,HNRNPLCNDP1BCLAF1SONHSP90B1TTC19TSPAN1NET1ATXN10CANT1CCDC53HADHACBSSLTMDDX5HSPA8LYNX1KLHL29ITGA3CNN2SIN3ALAMA5DPM2PINK1NCAPD2,SCARNA10EML2,MIR330HEATR7AARAP1,STARD10ALS2CLRAB25ATF6B,TNXBRUVBL2MAP3K12AIFM2ATP2A2
Genes (12): KLK2 ACP3 MSMB LTF ACTG2 KLK3 NDRG1 MYH11 EEF2 MLPH SRRM2 FLNA

Column: 2043-9113-2-21.nxml--Gene_name
Genes (52): SH3RF1 CTBP2 MARCHF6 EIF2AK4 U2SURP INTS14 RPL7L1 NET1 BCLAF1 TMEM87A ALS2CL LAMA5 MAP3K12 DPM2 FERMT3 CNN2 ACSL3 HADHA TAOK3 TTC19 TSPAN1 HSP90B1 KLHL29 SON AIFM2 ARFGAP3 SLTM CBS HSPA8 DDX5 ATP2A2 ATXN10 CCDC14 KLK3 RAB25 SF3B1 CNDP1 WASHC3 TARP RUVBL2 ECPAS TOM1L1 LYNX1 MROH1 PINK1 TTC3 CHEK1 CANT1 SIN3A ITGA3 PPP3CA GTF3C1
